Paper: PMC10712087
Source: Rummagene, which extracts columns of genes from supplementary tables. Genes are given as human symbols even where the study used another organism, and not in the table's order.

Column: 12711_2023_863_MOESM7_ESM.docx-0-Gene_name
Caption: were found in the vicinity of the detected region on ECA4 (see Additional file **7**)  Additional file 7: Table S3. List of genes located in the vicinity of the regions identified on ECA4, 9, and 20. A list of all the genes located in the vicinity (± 500.00 kb) of the regions identified on ECA4: 4,222,615–4,228,914 bp [39–42, 56–64], ECA9: 11,533,922–13,457,268 bp [31, 32, 51, 52, 65–72] and ECA20: 52,057,378–52,057,378 bp
Genes (28): SBSPON, ELOC, LRRC1, TMEM70, GCLC, TERF1, GSTA3, LY96, DNAJC2, RELN, FBXL13, PSMC2, ORC5, GSTA4, SLC26A5, STAU2, CILK1, LRRC17, ELOVL5, UBE2W, RPL7, ARMC10, NAPEPLD, GCM1, PMPCB, KLHL31, FBXO9, RDH10
